Gene lists read by software from the paper's tables and supplementary files (Rummagene). Names were converted to human gene symbols, whatever the organism studied; row order is not kept.

Genes (27): MYCN, ABCB6, SASH1, CST5, IL10RA, IFNG, PTPN1, NFE2L2, SPI1, BNIP3L, KCNK9, TRIM24, TCF3, PRKCD, DOCK8, NFATC2, MYC, TNF, SOX4, PAX5, CD40LG, UCHL1, CIITA, SAMSN1, EBI3, KLF3, TAL1
Column: 12864_2018_4884_MOESM7_ESM.xlsx-Sheet1-Additions_file_7_IPA-predicted_upstream_regulators_of_gene_expression
Caption: our analysis. The top candidate regulators are shown in Fig. 4 and Additional file **7**  IPA-predicted upstream regulators of gene expression. Benjamini-corrected p values are shown. Top predicted upstream regulators (|z| > 2) are shown. (XLSX 11 kb)

Paper: PMC6027792
